Paper: PMC6030485
Source: Rummagene, which extracts columns of genes from supplementary tables. Genes are given as human symbols even where the study used another organism, and not in the table's order.

Column: v1.xml-Table_1-Gene
Genes (5): COL2A1, COL10A1, RUNX2, SOX9, ACAN
